Paper: PMC5458270
Gene lists read by software from the paper's tables and supplementary files (Rummagene). Names were converted to human gene symbols, whatever the organism studied; row order is not kept.

Column: oncotarget-08-32083-s006.xlsx-Sheet1-gene
Caption: 46 genes to exhibit significantly different expression levels when comparing the two developmental stages (**Supplementary Table 6**)
Genes (45): TBX18, NR4A1, FGF9, PRKCA, GJA1, APC, CITED2, TSC1, ADA, KLHL41, EID2, CAV1, BMP2, MYOG, SOX8, DNAJA3, FGF2, BTG2, STAT1, SFRP2, RHOA, CNTF, BCL2, OSR1, RARB, RXRB, KDM1A, RARA, COPS2, HDAC2, LRP6, CTNNB1, HES1, EMD, WNT5A, NOTCH1, SAV1, NUPR1, HRAS, IGFBP3, HDAC4, RB1, IGF2, FLCN, ADIPOQ

Column: oncotarget-08-32083.nxml--Annotatedgene
Caption: embryonic and adult stages; all differentially expressed genes are provided in Supplementary Table 2. 4,7**6**  Differentially and highly expressed genes when comparing embryonic and adult libraries7SKTNNC2MYLPFMetazoa_SRPTPM1G3PDHTNNI2MBIGF2ACTC1MYHC-EMBRYONICCOL1A2HIST1H3AMYL4DLKCDKN1C
Genes (11): ACTC1, MYL4, IGF2, TNNC2, CDKN1C, TNNI2, MYL11, MB, TPM1, H3C1, COL1A2
